Paper: PMC3425953
Gene lists read by software from the paper's tables and supplementary files (Rummagene). Names were converted to human gene symbols, whatever the organism studied; row order is not kept.

Column: v1.xml-Table_2-Gene_name
Genes (14): AKT1, AKT2, APC, BRAF, CTNNB1, EGFR, KRAS, PDK1, PIK3CA, PIK3CB, PIK3R1, PTEN, PTK2, TP53
